Paper: PMC12417523
Gene lists read by software from the paper's tables and supplementary files (Rummagene). Names were converted to human gene symbols, whatever the organism studied; row order is not kept.

Column: fgeed-07-1612868.nxml-TABLE_2-Gene
Genes (5): PSEN2 TREM2 CD33 PSEN1 APP
